Paper: PMC6981252
Source: Rummagene, which extracts columns of genes from supplementary tables. Genes are given as human symbols even where the study used another organism, and not in the table's order.

Column: 41598_2020_58093_MOESM2_ESM.xlsx-Supplementary_Table_1-UCSC_RefGene_Name
Caption: Human MSCs were differentiated into chondrocytes by culture in chondrogenic differentiation medium for **1**  Supplementary Table 1
Genes (1481): KCTD5 BPIFC EEIG1 SYTL3 SND1 FXYD6 EDIL3 STK39 ZCCHC14 SORBS2 SDK2 PEX14 PIP5K1C ZNRF3 STON2 RAB7A KLF3 SFXN5 TRAK1 ANKRD10 MKLN1 OXSR1 ENO1 PRDM6 STN1 ITGB8 GPSM2 CDC42EP1 ZNF740 FAM171B SERPINA6 TNXB DCP2 PDLIM1 KIAA0319L GRAMD1B ARMH3 ABLIM3 GALNT10 TOR3A SUFU PLCH2 CHSY1 TRIM44 EMILIN1 PLEKHM3 INPP5A HECW2 NUMA1 B4GALT1 MAPKAPK3 SPEF2 KLHL31 PRR12 LZTS2 DAPK1 RBKS IL19 TNRC6A VTI1A ZFAND3 REV3L PANX3 AANAT WASF2 ADAM10 LOXL3 SRC HOXB3 ESYT2 CEP192 LRMDA KLHL25 MAML3 NDUFS5 FSIP1 COPRS GCLC EFNA5 ZBTB5 PLEKHO2 LLGL1 ARHGAP44 BTD CRISPLD1 TG NUDCD3 HECTD4 WHR1 EFR3A ST8SIA1 MATN3 HAPLN3 MBL2 FOXN4 MYO10 BRICD5 PLXNA2 BICC1 SLIT3 KCNN4 LGALS7B EXTL1 PACC1 PLEKHF1 PTPRN SMYD3 PACSIN2 ELF2 SLC67A2 PPP1R16A SPEN MAPK12 ZFR TANGO6 TTLL11 LDAF1 LYRM9 TMEM244 MCMBP C5orf15 BNC2 SH3GL1 CYRIB ADAMTS10 OR51T1 MACF1 RIN3 SYNPO ABTB2 SH3BP4 CERK LOXL1 TRIP13 USP36 BMERB1 CCR7 INSL4 COL4A1 EML2 TRABD ZZZ3 KATNAL1 KIF24 SNN OTUD7B ARSI DNMBP PLA2G12B PXDC1 CPNE5 S100A10 PTPN14 FBL LMCD1 ELK3 ZNF516 CDK14 ABCC12 RIPK2 PRICKLE2 MIPEP PATL2 GSTA3 ZC2HC1B THAP4 GPC6 ANKRD11 FGF2 NPFFR1 ANKS1A ITGAE ZNF862 SOX5 YWHAG BBOX1 CDC5L KCNG4 ST6GALNAC5 TBC1D22A IER5 ZNF782 ERGIC1 SLC1A2 MAPRE3 CARD8 KATNIP SCRG1 LMO7 BCAT1 S100B BSND PLAC9 STOML1 KDM4B GTF2B TMEM9 PISD UBE2F ENPP7 GMDS HEBP1 SPARC TIMM23 DDA1 C11orf91 PEX6 RPS18 ELOC ZC3H4 SLC20A2 SH3PXD2A ABAT S100A16 ATG5 NTHL1 HOXC11 MEIS1 TMEM120B LYG1 MEGF6 CHCHD6 DNAJC3 CLEC16A GRHL3 RPAP1 SF3B2 ODAPH SNX8 RNF217 SLC7A5 MMP20 CTDSPL2 SCFD2 FBRSL1 DOK6 FGF11 MED13L FNDC1 ATP8B4 SERPINH1 GNG7 SRSF8 RASSF4 ARHGEF12 KRT7 M1AP WDFY4 MFAP4 AHCYL1 MTHFD1 BTBD16 MIGA1 NSF FRY RBM20 DDX5 DHX15 PLCXD3 SMURF2 MPHOSPH9 DPYSL3 SERINC2 GRAP2 CLIP4 MDGA1 MYOM2 BEAN1 PURG TESK2 FAT1 HIP1 ZNF639 NEURL1B PMP2 CDA GALNT15 AVPI1 TNFRSF8 TBC1D9 MYADM TIMP2 TRIM65 AVIL MTR GLCE IL31RA EHD2 FNDC3A MAGI2 DGAT2 SUSD6 CYP26B1 TPCN2 UXS1 TPGS1 RALB RASA3 CLIC3 USP10 TASP1 TRAF2 RHOQ POU2AF2 SPMIP5 CORIN PAPPA PLEKHA7 ARID2 PITPNM2 STK24 TSPAN2 DDB2 KCTD10 ALX4 VPS52 ANO7 ANK3 LBH COQ8A SUGCT VEZT MAML2 KLF15 STK32C ERN1 DVL1 B3GNT7 CHRNA9 PANK4 WNT10B CRACDL HDAC1 PDZD2 LAD1 ETV5 GRIK4 UBE2G1 IL10 PKNOX2 SBNO2 SCD DMRTC2 ATP8A2 SNX24 SSC4D RRM2B CREB3L2 LETM1 GLS SLC10A6 BCL2L15 SEMA3A RAB8B WIPF1 TMEM45A PPARGC1A TSPAN13 CELSR2 CSDC2 RORA TRIM29 SLC25A37 MTSS1 VDAC1 HHIPL2 CDHR4 PLEKHG3 FBN1 PIEZO1 RHEB MAP1B UBE2Z PAPSS1 PLXDC2 CEMIP CUL9 TMEM263 MCCC2 TMEM145 THBS2 TGM6 FBXL18 TIGD6 PDXK BEND6 ATP10A ANK2 CDKAL1 KIAA0513 BDKRB2 UACA CAPZB TP73 BAHCC1 TRIM27 BRMS1L SRGAP1 TBCD GNA12 DAAM2 BORCS5 SPOCK1 AREL1 SP4 CNKSR3 KLF12 MYBPC2 DAP KLF7 TBC1D22B FAP AFF4 MRPL14 GPRC5B COL6A1 TSC22D2 ADPRH ATXN7L1 KIF6 ARID5A EEF2K STMN1 CAPN14 TBC1D16 TMEM181 MSH3 VTCN1 SKI NOM1 WNT4 DIXDC1 WBP1L UBE2QL1 ANKDD1A PCBD2 SHE PKP3 RAPGEF1 ZC3H13 HDC TRAM2 CNTN4 SPG7 PNKP SPTLC2 ZNF395 PDRG1 SLC11A2 DACT3 CCDC88C SYT12 CRISPLD2 SGK3 MINDY4 USP48 BRCA2 CHRM4 CRYGS NPRL2 CFAP410 INTS11 PDE7B SNAPC5 FILIP1 ST3GAL6 CRKL SCAMP1 NDST1 TCF25 XKR8 CENPF FARP1 CORO7 RGS14 CCDC149 RBM15 SLC35E2B SLC7A1 LMTK2 FSTL4 COLGALT2 FOXK1 PARVA PPP2R3A LRP5 CX3CL1 GLIS1 TRAF7 SMU1 FZD5 MB21D2 EXT1 DBNDD1 KIF3B ADIPOR2 TBC1D4 KIAA1549L CXCR5 SMG9 NAV1 GJA1 SPRING1 LASP1 C17orf67 LIN7A SDHAF3 SCIN GPR132 RARB HERC1 BTBD7 SETD7 OLFML3 MMP13 SLIT1 DVL3 PRKCA FBXL22 STIM1 ANPEP SLC25A10 AKAP7 CRYL1 LMO1 MTOR SULT1C4 SIPA1L1 LATS2 TPPP NLGN1 TRRAP CNTN2 TXN2 ADM GNG12 EPHA2 PPP2R2A GUCY1A2 ATF6 PUM2 SNX25 MAML1 UNC5CL MAP3K14 FNIP2 WDR91 C11orf86 ARSB SPTLC3 ZNF608 SNTG2 CCDC175 SERPINA3 SLC2A1 MKX CDCP1 BFSP2 UNC5C RFTN2 ID3 TRPM8 TNFSF11 S100P DAB2IP UNC13D FAM180B GFPT2 WFDC3 LOX LMO2 FAM53B RCL1 RBMS2 MDFI SBF2 EPB41L1 CFB AXIN2 ASIC5 FERMT1 CALHM3 NEK9 GRAMD2A SPSB4 ADGRF4 TIPARP GTF3C1 GOLGA3 CSPG4 MAP2K2 GAL3ST4 SHCBP1L TENM4 MED29 EBF3 VEZF1 SNCG ACAP2 ARHGEF10 NFE2L1 DNAI2 PLXNB2 ZSCAN22 FAM193A LAMP3 COL1A1 CTSK GAL3ST2 MOB1B COBL RAMP1 STT3B CCDC85C RAB43 USP12 MLLT3 NOD2 PDGFC BRD7 PARP8 FCHSD2 NSMCE2 LTC4S SIAH1 CHST12 SH2B3 CARMIL1 IRAK2 THY1 NIBAN1 STPG1 GNG2 SIX1 TSPAN5 SHC4 ZRANB3 KCNK3 KLHL21 SLC39A9 AOPEP KLHL26 EOGT CERS6 SYNGAP1 FRMD5 STK38L GAK BANF2 DNAJC15 PPCDC BTG2 COL28A1 ZNF485 PDZK1 PKD1L1 MCM2 NPAS2 BSN AIM2 GLI3 KLHL28 DIP2C C1QTNF8 APOL6 B3GAT3 DGKI CABCOCO1 TRERF1 SCUBE3 ENOX1 LRP1 IFT140 COL9A2 SLC49A3 ZFAND2A SIPA1L2 LAMB4 RFLNA MEGF11 TANGO2 SGTA KLF13 MYO7B NUBP1 PODXL2 UNC119B LYPLAL1 IFFO2 UNK TPM4 PDGFRA TMEM63A GUCY2C GBE1 TMEM94 MCOLN2 CRAMP1 RXRB EIF4EBP1 CPSF4L ZAP70 TOX AGO4 ITGA10 PDZRN3 FRMD6 PRKD1 PBX1 TMEM123 CACNA2D3 IRF2 HLCS COL1A2 FAM114A1 MYO1E TPRG1 KRT17 ARHGAP10 TTYH3 KRT34 ZNF285 MIA FLVCR2 TEF PITHD1 CDH13 BOK C9orf50 STAM2 RETREG1 ACAP3 TRIP4 DEAF1 PABPN1 CENPT ARL8B NACC2 SLC45A3 TACSTD2 EIF3H EHMT1 EHD4 CSRNP1 COL18A1 PFKP ENTPD3 TTC7A TLN2 ANO10 GFOD1 LCN2 ARHGEF28 RNF150 TMEM212 TNFRSF1A GANC CALCOCO2 ZNF175 SLC36A1 MYO1G BCAR3 FRMD4B SOX9 CRTAC1 CAMTA1 SSU72 VSIG10 RNF14 MGAT5 HEG1 NISCH USP15 DOCK5 MED12L CUBN CAMSAP1 CRIM1 TGFBI ROR2 GULP1 CCDC92 PKDCC DPCD QTGAL MREG DLG5 PRKCE RTN4RL1 PGS1 SURF4 MECOM NFIX SYT8 NAV3 FBXW4 FGFBP2 TM4SF1 LMBRD1 PLEKHS1 SH3RF3 EYS BBS4 ARID3A KCTD2 ALKBH1 SORL1 CUL3 TIFA PIK3CG PTPRG CPLX3 PIP4K2A SFN ANKRD28 RILP MEX3C GATB TEAD1 WFIKKN2 SAP18 ST14 FGFBP1 PPP1R3C SRSF4 ATP1A4 RIPK4 FFAR4 CDC42BPB SUCLG1 KLHL3 CAV1 KIF26B ANO4 C1orf21 KERA DNER AHDC1 MTURN KCNS3 RALGPS2 NYAP1 UBASH3B ITPRIP MAP1LC3B2 CRLF3 NGEF GPT ITGB5 SLC43A2 SMAD3 SPSB1 RCSD1 PRKCH PRRX2 RPH3AL ARFGEF3 ITGA5 FBXL17 ZNF592 TAF1D ARHGAP18 PAK1IP1 BLM CHI3L1 CCSER2 CREB3L1 LONP2 CDH11 CFH NFE2L3 SELENOI FBXO16 CPQ PALD1 PPP1R14C P4HA3 FXYD2 SCOC MTA1 WNT7B ELL2 ARL8A SHB POU2F3 SERGEF SCN8A STC2 MRPS6 MLLT1 MAMDC2 RNF145 WWC2 UST CLIC4 LYL1 DEFB108B TRIT1 ZC3H3 ZNF335 FBXO48 RARG FAM168A ANP32A ATP10B SLC41A3 SNAP47 FAM167B NOD1 RAB11FIP5 VAV3 AFF1 RXRA USP7 ZFPM2 PTPN23 OIT3 CNTLN ZBTB48 SYCP1 NALCN MTHFD1L CDKN2AIP AGK PPARGC1B KRABD3 KCNG1 DCAF5 ACTL8 STX6 MYL10 MAPRE1 CHD9 SPNS3 ZNF212 PDS5B USP47 P4HB TECR MEFV PCNT PDZK1IP1 PRSS54 ATL3 PDE4DIP DNLZ LMAN1 TMEM9B IKBKB FOXN1 GOLIM4 CDHR2 CAMKMT LYVE1 FBRS LRIG1 CRADD SASH1 SPIRE2 AMMECR1L CACNA2D4 AGBL1 LRP1B PIBF1 FKBP5 ARID5B FTO C22orf31 FOXP1 MCPH1 IKBKE TTLL4 PDIA6 AHNAK2 EYA3 MTMR12 EHD3 EMP3 PLCE1 COL15A1 TMEM245 SLC8B1 JAZF1 S1PR4 ZSWIM8 RAI1 CPXM2 SYTL2 GRK5 STK10 ZFYVE21 LCTL SH3TC2 HSPG2 SFSWAP ATP6V1B2 TMEM131 MEF2D DOCK10 MYORG RUFY1 SPACDR LDLRAD3 ECE1 UBR4 FLOT1 RHOD TNRC18 MYLK4 AOX1 CORO1C MMP3 PYROXD2 HACD2 SMYD4 NDUFS8 STYXL1 TRPM1 FANCC FDFT1 CHRDL2 NPEPPS AP2A2 PPP1R1C PPM1H AMOTL2 EPS8L2 NCKAP5L NAV2 SCAP RLBP1 PARD3 TAGLN2 SELENOK DHX9 PTH1R ACTBL2 LNX2 SNTB1 EXTL3 HTT KDM5B NPHP4 COL4A2 HSPB7 CRTAP APPL1 AKNAD1 NDUFS6 TRPS1 TREML2 MLXIP ARNT2 DPYSL2 TRIM26 RAB11B CD28 GLI2 VAMP2 GMEB2 PLSCR2 NFIL3 HS3ST3B1 KLHDC4 PTPN9 ELOVL5 DOCK1 CPNE2 EEFSEC ILDR1 ZNF827 PRUNE1 TIPE3 GLCCI1 TUBGCP3 CD9 TWF2 LRRC8E FAM184B CHST11 HOXA3 RGS1 LAMB1 YWHAQ GRIN2D SLC7A10 CGNL1 GCK ERICH1 PSD3 EHBP1L1 DDX51 ZNF474 MEX3B ZMYM4 BCL10 DENND2B TENT5A XXYLT1 DHRS3 RFWD3 SLC4A7 TSPAN1 GATAD2A ANP32B STRA8 TMEM91 GNS KIF13B MLIP SEC24D PLXNA4 PARP16 FMN1 PTGES LEFTY1 HSD17B8 INSL6 DNAH7 STX18 C14orf132 TMCO4 AKAP6 TSC22D4 ADCY3 VWA3B ADIG RNF144A MYH9 HECW1 BMP8A ATP6V0E1 MACROD1 LAMC1 DHCR24 HS3ST1 DNAI1 FLRT2 IL36R VARS1 USP22 CSF1R ALKBH5 CNN3 RUNX3 RAB30 VIM BGLAP JARID2 ASPSCR1 CTNNA1 SH3BP2 IMMP2L CYFIP1 TET1 LDLRAD2 EEPD1 BIN3 WDR27 MRPS35 GSAP FRMD8 SORCS2 S100A2 POU2F2 RPS6KA5 NAXD CUEDC1 IL17B WNT5A DNAJB1 HUNK LARS2 SPIN1 YOD1 LIPG ATP6V1A ABTB3 KAT7 SAP30BP CAPN15 LDLRAP1 ITFG1 SCHIP1 XYLT1 ASB1 MPP2 FAN1 ARHGAP31 BBS2 ERP27 HAPLN1 SLMAP SPIDR SH3TC1 COL5A1 UNC5B XPO4 DNAAF9 SPTBN1 RIPOR3 CHST10 ZC3H12A PLCB3 TK1 FAM20C NUP210 UBR3 CFDP1 PXDN ADAM19 COL5A2 ZC3H12D TAF4 SERTAD2 GPSM1 BAIAP2L1 IPO5 TUBB1 DAAM1 LNX1 CLPB BFSP1 SYNJ2 MXRA8 EHF CHST3 NBEAL1 TMTC1 FBXL7 TMEM250 CCN1 NHEJ1 IL12RB2 RAB11FIP4 CCDC12 SNORC TNS3 EPS8 GNAI2 CDYL AK1 ADAMTS12 ARHGAP1 C10orf90 WDTC1 EPC1 RALA NGF PACS1 CLDN1 CORO2B BNIP3 FOSL2 RBSN FSCN1 ARMH4 GPATCH8 PREX1 RANBP10 DPY19L1 FRMD4A METTL8 DDI2 DNAJB6 PCGF3 ARHGEF3 USP24 ITPKC GASK1A NINJ2 SIGLEC1 HTRA1 ERF AIMP2 PEAR1 TNP1 IGF1R PDE3A ANGPTL5 PHF3 DIAPH3 LRP11 ACTMAP FSD2 MICAL2 PSMD8 LIMD1 GTPBP2 APBB1IP CD81 C1QTNF2 SDC2 ARHGAP27 NLRC3 ACYP2 BRME1 ZGRF1 KLHL29 ZC3H7A EBF1 SPTBN5 HIP1R LRRK1 POPDC2 GRHPR SLC39A2 RTKN PLCD1 PPTC7 SPEG TRIO LRRC59 GAPDH ANKRD6 ITPKB SIK3 GZMK CEP72 MAP2K6 SCARA5 XPOT ABCA8 TMPRSS5 KLHL30 OTUD7A MTARC2 FHOD3 CXXC5 ZNF385D MINPP1 EGFL8 RIN2 EPHB3 TNFAIP6 GATD1 ANKH RIPK1 NFXL1 CAPN8 GALNT2 AMOTL1 MYCBPAP MEGF8 ETS1 TBKBP1 ENDOD1 APPL2 PRICKLE1 WASHC5 SH2D4A IFT38 PRDM11 TOLLIP ZC3H11A TOGARAM2 LOXL2 ZNF775 COL27A1 ATP10D SF3B3 AMBRA1 TRIM16 MFSD6 BOC RPS6KA1 SH3PXD2B PKN3 VMP1 PCIF1 GSR MNMIP1 DPF3 PCDH10 FMNL2 BMP8B CFAP95 SLC35E4 ARHGAP22 PDGFRL TMEM127 LPAR5 ITGA9 TNS1 JAK1 STX11 WDFY1 UTRN CSNK1G1 HDAC4 ANXA1 SLC22A15 SLC26A4 MRPL44 SAFB OBSL1 PLXND1 ZMIZ1 ARMC2 TGFBR3 SLC9A1 LY6G6F ULBP1 CPA1 RALGPS1 KRT16 ARID3B VOPP1 ZBTB38 KSR1 EZH1 NAP1L4 NUAK1 ORMDL3 PCYT1A GALNT18 SEMA5A HRH1 DTX1 LIMS1 FURIN FLG NOTCH1 COL9A3 FAT3 TMX1 LHFPL2 BTBD19 ADGRF3 MTSS2 MST1R BMP6 ETV6 PPIL1 JCAD AEBP1 EMP1 DENND11 SYNDIG1 VILL KIAA1671 RIPOR1 ZSCAN12 TAF5L ABI3BP BMPER TNFRSF19 FOS STARD13 GPX3 DES COXFA4L2 JADE2 SFT2D2 HECA LRRC1 ATG14 DPT ZFHX3 TSLIG3A ABCC3 FYN KLK14 TM4SF4 RTN4IP1 FER1L6 UCN2 TTC39C RCOR2 NEK7 UBTD1 SMG5 ULK4 BRI3BP ANAPC10 BIK OPA3 CACUL1 RAD51B SDHB MYO1H

Column: 41598_2020_58093_MOESM4_ESM.xlsx-Supplementary_Table_3-UCSC_RefGene_Name_x
Caption: (~10%, hypergeometric distribution p < 0.001) common to both (Fig. 5A and Supplementary Table **3**)  Supplementary Table 3
Genes (177): ZC3H11A SLC25A37 TMPRSS5 JCAD SEMA3A MIGA1 ARHGAP22 SP4 PRR12 TBKBP1 PLEKHA7 PIEZO1 ATP8B4 PLEKHS1 CFAP95 FLG NAV3 CLEC16A SDHAF3 NDST1 COL27A1 GPSM2 CNTLN RAPGEF1 ZNF485 SORL1 PKDCC MLIP KATNIP BNIP3 LRP5 CCDC85C SCD BEND6 DHCR24 ADGRF3 APOL6 MED29 PITPNM2 FXYD6 FBXL17 ARHGAP10 UBASH3B CCSER2 SDK2 TRIP13 BIN3 ARMH3 CRISPLD2 EPHB3 TET1 PCDH10 FURIN SH3PXD2A SMYD3 GLI3 COL1A2 NFIL3 MICAL2 ERP27 RBSN ANO7 SLC39A9 YOD1 TOR3A UXS1 CDKAL1 EXT1 SCRG1 THBS2 TBC1D16 GALNT2 STMN1 AHNAK2 SYT8 SEMA5A ZC3H3 ULK4 FCHSD2 HACD2 CREB3L1 CCR7 TNFRSF1A DIP2C DOCK1 FBXL18 ZBTB5 COL9A2 UBE2G1 NGEF CRACDL FOXK1 LNX1 SNORC TBC1D22B IGF1R AKAP7 ZNF175 DGKI LYPLAL1 COLGALT2 RALA ARNT2 HTT FAM193A ILDR1 MYORG AOPEP TSC22D4 SF3B3 ARHGAP18 HDAC4 SCN8A EDIL3 CAPZB TASP1 GJA1 DAP ALX4 IL10 ST14 HIP1R NAXD AGO4 SH3RF3 GAL3ST2 AGBL1 PARP8 PKP3 PPARGC1A KLF7 HECA NUDCD3 TP73 ZFPM2 NAV1 ARHGAP44 B3GNT7 RFTN2 PRICKLE1 WWC2 LHFPL2 GRIK4 COL1A1 TSPAN13 C1orf21 CFB PAPSS1 TRIM29 SPEF2 LCN2 RORA DPYSL2 FGF2 NDUFS8 DENND11 KIF3B SUSD6 ZC3H12A NAV2 HECW2 FAM53B GLS JARID2 LIMS1 LMAN1 HDAC1 PITHD1 SLC10A6 CRIM1 TK1 FLVCR2 RIN3 MAP1B EEPD1 ZNF592 ASPSCR1
